Paper: PMC4751552
Source: Rummagene, which extracts columns of genes from supplementary tables. Genes are given as human symbols even where the study used another organism, and not in the table's order.

Column: 321.nxml--Replicates
Caption: positions in WAT and liver respectively, comprising one noncanonical transversion event in each tissue (**Table 2**)  mRNA editing screening in adult chicken liver and adipose tissue3MPZL1, BRP44GRIK1COG3THSD1NOX4—NDUFS6DGKZCES1DHODH, IST1FLNBZNF302CCLI87MADPRT, ART7BKCNMA1MYO1BHNRNPM
Genes (12): NOX4, FLNB, KCNMA1, NDUFS6, CES1, DGKZ, MYO1B, ZNF302, THSD1, COG3, HNRNPM, GRIK1

Column: supp_g3.115.022251_TableS1.xlsx-Feuil2-Table_S1_Detailed_results_of_statistical_analyses_revealing_the_effect_of_genetic_and_environmental_factors_on_editing_level
Caption: Supporting Information
Genes (5): MYO1B, COG3, FLNB, PLA1A, NDUFS6
